Source: Rummagene, which extracts columns of genes from supplementary tables. Genes are given as human symbols even where the study used another organism, and not in the table's order.

Genes (31): IL6, HPGD, RPS6KA5, CCN2, CEP135, TP63, ZNF750, HMOX1, CRYBA4, GEM, GULP1, DUSP2, NLRP3, TBC1D8, ADAMTS1, SMAD6, IFI44, NR4A2, ATF2, PPFIBP2, HBP1, AKAP9, ZBTB10, MAF, CEP43, IFIT1, TNFSF10, CXCL3, IFIT2, MXI1, MAP3K8
Column: ppat.1003954.s010.docx-0-Unnamed_1
Caption: genes displaying greater than 1.5 fold changes in gene expression levels (Fig. 7A and **Table S4**)  List of genes that display a TepP-dependent regulation at 4 hpi as determined by microarray analysis. (DOCX)  Click here for additional data file

Paper: PMC3930595
